Paper: PMC4506439
Source: Rummagene, which extracts columns of genes from supplementary tables. Genes are given as human symbols even where the study used another organism, and not in the table's order.

Column: 12974_2015_Article_318.nxml--Cytokine
Caption: expression was examined in whole L4-L5 spinal cord segments seven days after CCI (Table **3**)  Mean cytokine concentration (pg/mL) (±SEM) in the L4-L5 spinal cord segment seven days following CCIIL-1βIL-6IL-10IL-17AIL-18TNFIFN-γMCP-1
Genes (6): IL18, IL6, IL17A, IL10, CCL2, TNF
